Paper: PMC9588024
Gene lists read by software from the paper's tables and supplementary files (Rummagene). Names were converted to human gene symbols, whatever the organism studied; row order is not kept.

Column: 41598_2022_21877_MOESM1_ESM.xlsx-Sheet_1-Unnamed_1; 41598_2022_21877_MOESM1_ESM.xlsx-Sheet_1-Unnamed_2
Caption: are all upregulated in breast cancer tissues and presented in Fig. 3C and Table **S1**  Supplementary Table S1
Genes (130): ACACB, ANKIB1, ANKRD44, ARHGEF19, ATP2B4, ATP6V0A1, ATP9B, AXIN1, BCAR3, BCL11B, BIRC6, BUD23, C6orf136, CAMTA1, CASK, CBFA2T2, CCDC40, CDH1, CLPX, CPLANE1, DDX6, DENND3, DHTKD1, DNAI4, DNAJC6, DOP1B, ECE1, EHMT1, ELAPOR1, EPHB4, ERC1, EVI5, EXTL3, FAM114A2, FAM20B, FAM53B, FARSA, FGFR1, FGGY, FOXJ3, FOXN2, GMIP, GNB4, GOLPH3, HECTD4, HHAT, HMBOX1, HOOK3, HTT, HUWE1, IFNGR2, ILRUN, KDM4B, KIAA0319L, LAMA2, LSM14A, MAN2A1, MAP3K5, MAPK8, MCTP1, MED13, MED13L, MNT, MTMR3, MYO1E, NCOR2, NMRAL1, NOD1, NRIP1, NUDT2, OPTN, PAN3, PATL1, PCDH7, PCM1, PDS5A, PLEKHH2, PMS1, PPP1R12B, PRMT5, PSMB1, PTK2, PTPN22, PTPRT, RANBP9, RARS1, RERE, RHOF, RNF13, RTN4, RUSC2, SAV1, SBNO1, SCAF8, SCYL2, SEC11A, SH3RF3, SLC33A1, SLC41A2, SMARCC1, SMC1A, SOS2, SPAG16, SPARC, SPG21, SUCLG2, SVEP1, SWT1, TBC1D12, TBC1D23, TBC1D31, TERF2, TPST1, TRAPPC10, TTC7A, TXNL4B, UACA, UBAP2, UBE4B, UBQLN1, UCHL3, VMP1, VWA8, WDFY1, ZFAND6, ZKSCAN1, ZMPSTE24, ZMYND11, ZNF362, ZZEF1
